Paper: PMC10651900
Source: Rummagene, which extracts columns of genes from supplementary tables. Genes are given as human symbols even where the study used another organism, and not in the table's order.

Column: 41467_2023_43315_MOESM4_ESM.xlsx-FigS5B-Figure_S5B
Caption: Source Data
Genes (9): ID1 LTB4R PTGDR2 PTGER1 PTGER2 PTGER3 PTGER4 PTGIR TBXA2R

Column: 41467_2023_43315_MOESM4_ESM.xlsx-FigS5B-Unnamed_1
Caption: Source Data
Genes (8): LTB4R PTGDR2 PTGER1 PTGER2 PTGER3 PTGER4 PTGIR TBXA2R

Column: 41467_2023_43315_MOESM4_ESM.xlsx-FigS6-Figure_S6
Caption: Source Data
Genes (9): CMKLR1 FPR2 GPR18 GPR31 GPR32 GPR37 ID1 LGR6 OXER1

Column: 41467_2023_43315_MOESM4_ESM.xlsx-FigS6-Unnamed_1
Caption: Source Data
Genes (8): CMKLR1 FPR2 GPR18 GPR31 GPR32 GPR37 LGR6 OXER1
